Source: Rummagene, which extracts columns of genes from supplementary tables. Genes are given as human symbols even where the study used another organism, and not in the table's order.

Genes (18): BIRC5 CAPN10 CDC37 CDKN2A CHAF1B CLN3 CTSA HSP90AB1 LSM4 PACS2 PEA15 RAB24 SNAPIN SNRPB TP73 VPS28 VPS33A ZKSCAN3
Column: fonc-10-626175.nxml--Gene_symbol
Caption: HCC; they served as novel candidate HCC biomarkers and were used for further validation (**Table 1**)  The expression and ROC analysis of ARGs in TCGA databaseBIRC5CDKN2ACLN3RAB24LSM4PEA15SNRPBSNAPINCHAF1BHSP90AB1TP73CDC37VPS33AZKSCAN3PACS2CTSACAPN10VPS28

Paper: PMC7870991
